Gene lists read by software from the paper's tables and supplementary files (Rummagene). Names were converted to human gene symbols, whatever the organism studied; row order is not kept.

Genes (5): CCL2, CXCL10, IFIT1, IL6, NFKB1
Column: fphar-12-722126.nxml--Gene_name_1
Caption: NovoStart SYBR qPCR SuperMix Plus (Novoprotein, China). Primers for quantitative PCR are listed in **Table 3**  Primers used for real-time PCRIFIT-1IL-6TNF-αCCL2CXCL10NF-kB

Paper: PMC8576273
